Paper: PMC3681712
Gene lists read by software from the paper's tables and supplementary files (Rummagene). Names were converted to human gene symbols, whatever the organism studied; row order is not kept.

Column: 1746-6148-9-110-S3.docx-0-Gene
Caption: cartilage were biglycan (BGN), type-1 collagen, alpha-1 chain, (COL1A1), type-2 collagen, alpha-1 chain (COL2A1), type-**3**  Additional file 3Primer and probe sequences  Click here for file
Genes (16): COL1A1 TIMP2 MMP13 LUM MRPS25 TNC MRPS7 DCN GAPDH ATIC VCAN COL2A1 BGN TIMP4 COL3A1 TIMP1

Column: 1746-6148-9-110-S2.docx-0-Gene
Caption: the gene expression profiles are illustrated in Figure 1A and 1B, and Additional file **2**  Additional file 2The median relative expression of genes evaluated in normal and OA feline cartilage and SCB, interquartile ranges (IQR), fold change in OA tissue relative to normal and corrected P value  Click here for file
Genes (12): TNC TIMP1 MMP13 COL1A1 DCN TIMP4 LUM BGN COL3A1 VCAN COL2A1 TIMP2
